Paper: PMC11753852
Source: Rummagene, which extracts columns of genes from supplementary tables. Genes are given as human symbols even where the study used another organism, and not in the table's order.

Column: 2431090.f4.xlsx-Sheet1-Supplementary_table_1_Common_DEGs_in_three_AMI_associated_GEO_datasets
Genes (652): FCGR2A, PSIP1, RXRA, ANKRD36B, RPL30, ACP1, HSPE1, ECE1, MEAF6, SULF2, PARP2, NUFIP1, PNN, RGS19, KCNQ5, HINT1, BCL6, TTC19, CD3D, TNRC18, C12orf75, FLVCR2, TFEB, CCDC138, CEP95, POLA1, CACYBP, NADK, LYVE1, NFIC, SOCS1, FAM169A, BET1, FAM151B, PPM1M, MEX3C, MICU1, MACF1, TBCCD1, NFYC, DBF4, USP14, MMAA, ATP11A, TCN2, TFDP2, PADI2, FASTKD2, DEF8, NUP205, RBM47, RTTN, INTS14, ARID3A, PDS5A, CLCC1, TUBE1, PDCD5, PHC2, NCF2, ZNF639, ALDH3B1, FCN2, PYCARD, SLC4A4, FIGNL1, FCN1, PLIN3, STXBP2, RHOG, ATP6V0A2, CRY1, PFDN4, CDA, LZTFL1, TBC1D30, LRSAM1, UBE2Q2, LMTK1, ARL13B, CYSLTR2, TSLIG3A, NAP1L2, CUX1, CR1, NLRP12, BIRC3, WDR19, PTK2B, DNAJC24, PAIP1, PLAAT4, RPL7L1, COTL1, TRIM25, NCSTN, ZWILCH, HNRNPDL, S100A12, NBEAL2, CPNE2, KIAA0513, CEBPA, MRPL35, TOM1, HS1BP3, CYBC1, KLF12, ECHDC3, TFE3, SIRPD, OTUD4, RAB31, SERPINA1, PTCH1, STARD9, SLC43A2, ECI2, FAM3C, GNAI2, CHP1, STK39, DIMT1, JAKMIP2, ANKRD36, MPHOSPH9, SH2B2, IMMP1L, GFRA4, CHST15, PTCD3, TEX10, UBA5, MKNK1, FAM131A, TMEM14A, KLF7, AGAP1, RPS6, CCDC14, RPL5, UPF3A, SHPRH, ZFP36, SLC67A1, TYROBP, SUGT1, MRPL42, ZNF248, ELP1, NOL7, DDX5, HK3, PLXNA2, USP24, RYK, BRIP1, SP4, VPS13C, DLG1, STX11, STRBP, ATP6V0A1, AEBP2, TNIK, BRIX1, TLR3, HEG1, CKAP4, ESYT2, ANKIB1, NAE1, BTN3A2, BEST1, SRSF7, PJA1, TADA1, TPP1, ARHGAP27, LAX1, SLC39A10, LYAR, EMILIN2, PHF14, WEE1, EXOC6B, COX7C, LILRB3, MEFV, KCNK6, TARP, SMC2, TRPM2, KIF18A, TUBD1, ENPP4, IL7, CCSER2, LILRB2, RLIG1, CD2AP, CDK8, SHISA5, USB1, RABGAP1L, WWP2, DENND4A, NFATC3, ARHGEF11, CLYBL, RPS27A, NOL8, ZYX, LAT2, NEO1, VSIR, MACROH2A1, SYK, LUC7L3, SLC36A1, TUT4, PHF10, IMPDH1, PPM1H, AQP9, TACC3, DDX1, TIA1, PTPN4, GAB2, LARP1B, TIAL1, POLR1E, HCK, AKAP11, ADAP1, EIF3J, ARL11, RGL1, MAPKAPK3, KCNQ1, TOX, ARHGEF40, NSMCE4A, GZMA, ATF7IP2, MYO9A, CD300LF, FES, ZSCAN12, ST6GALNAC3, RUVBL1, DGKG, UTP18, AKR1C3, HNRNPR, LPCAT3, OSGEPL1, SLC15A3, COIL, UPRT, GPR183, RNASEH2B, CD93, RELT, APPL1, RBL1, OSBPL3, KLHL18, NDUFAF4, SAMD3, MVP, RAB3D, PDLIM7, JDP2, QSOX1, APOBEC3G, SECTM1, MPHOSPH10, KNTC1, FKBP3, FNBP4, WAS, SIRPB2, RGL3, CR1L, PCBP2, BCKDK, METTL16, PHLDB2, EML4, SBNO2, BMPR1A, PRSS23, TPD52L2, ABHD16A, SYTL2, IMPA2, HRH2, TOLLIP, PGS1, NUMB, ACSL1, DNAJC21, MALT1, AP5B1, FGR, HNRNPD, HNRNPA1, PRPF39, KIF20B, PFKFB4, BAX, MDN1, IPO5, SERBP1, GCFC2, CSF2RA, NR2C1, IL17RA, KIFAP3, RSRC2, ZDHHC12, CROT, DUSP3, TUBGCP5, CUEDC1, OPTN, GSPT1, CXCL16, GPHRA, RAD18, PGM3, EIF3E, CHIC1, RPL14, TRPC1, NIF3L1, NDC1, DOCK10, OFD1, DNASE1L1, LRRC25, ZNF345, G6PD, KCNE1, RHOBTB3, TSR1, PILRA, SLC35A2, NUP107, THOC1, EIF5B, SLC49A3, KIF21A, OXCT1, BBS9, SERF1B, CDC42EP3, MAP3K4, GLUL, WDR75, IL10RB, SHKBP1, CFDP1, SLC35F6, BTN3A3, CSPP1, EPN1, IFNG, INPP5A, LYRM7, E2F5, RPS11, TBXAS1, MCM7, NOPCHAP1, FCGRT, POFUT4, CTSD, CLEC2D, PRPSAP2, DHX34, LRPAP1, RPS3, MITD1, LILRA5, PPP3CC, GNB2, IARS1, TYK2, SLC39A1, STAT4, SET, HLX, RPA1, TC2N, BLM, CEBPD, DMTF1, GASK1B, FBXO5, RASGRP4, ASGR2, CASD1, CDK5RAP2, C1RL, RPS21, LILRB1, HLTF, MYO1F, ACAA1, PHLPP2, PHC3, MAN1A2, ARRB2, WDR76, ZC3H14, USP28, ITPK1, SLC11A1, TRIOBP, DYSF, NPL, PTGDR, IKZF3, CYP1B1, MRPS9, S100A11, CTSA, OCIAD2, LIN7A, PCNT, CCDC91, NVL, MCPH1, GRN, MTBP, CAPG, PYHIN1, VRK1, TDRD3, NOP58, KLRC1, DDX10, HSPA14, TTC21B, CRYZL1, ZNF592, CFP, SLC16A3, ACAT2, TTC3, VASP, RCN2, SOCS3, GMIP, GAS7, DSTN, SMARCD3, DYNC2I1, CREB5, BORA, DDHD2, TARBP1, SLC2A9, PLEKHA1, UNC93B1, ATP6V0D1, TSEN15, FUT7, DGKE, PRP4K, ZNF467, C3AR1, ATAD5, ETV6, METTL9, RPS29, LTBR, NCF4, LRRCC1, SLC20A1, CCT2, CDC27, LRRC4, PPIA, LBH, SPINT1, VDR, PLAUR, VSIG4, ABCD1, SEMA4A, PRKRA, ORAI3, FBXO25, CPLANE1, FLOT1, AKT3, SLC12A9, URI1, REV1, NLRX1, MYCBP2, TMEM121B, CSE1L, BCAP29, PARP15, HMGN3, NUCLEOLIN, FERMT3, LPAR2, IGSF6, KRIT1, WDHD1, RBM28, DACH1, ATP6AP1, TMEM127, RANBP9, SH3YL1, KDM4B, MSH2, RBM25, ZNF181, HNRNPA1L2, LEO1, TYW3, PNISR, DCAF16, KLHDC1, LRRC70, SLC6A12, RASGRP1, HDAC4, SEL1L3, RPL31, GARIN1A, UHRF2, RPL24, ZMYND11, LRBA, STX10, PRKCD, GALNT2, COLGALT1, HPCAL1, DDX18, NFAM1, TOGARAM1, MYD88, NPM1, ITGB2, SIDT1, GRB2, NUP54, LAMTOR1, DNAJC1, PSMA5, HOOK1, CEP70, FAM114A1, AGK, ALDOA, GLS, RPS15A, TBC1D2, GNAQ, GSAP, MAP4K5, SPI1, ZBTB24, PRR5L, MRPL9, POR, CXCL2, MAP1LC3A, SLC19A1, RRP12, ACSS2, SH3BP2, EHBP1, TMEM64, LRRK1, CATSPER1, HCFC2, DROSHA, LILRA1, ERMP1, LDLRAD3, BUB3, LILRA2, RNF135, IFNGR2, MTMR1, S100A9, TDP1, SIRPA, NDST1, ST8SIA6, FMC1-LUC7L2, PPM1F, RPL35A, ZNF302, LRRC37B, RORA, SSRP1, ITM2A, RAD17, MXD3, PAXBP1, SPDL1, GPR174, MGA, DDX24, MLLT3, SLC66A2, DEDD, RPL13, IL1RN, DOK3, LRCH3, TBC1D19, SOD1, TYMP, DCUN1D4, ANAPC1, MTF1, PRKCQ, PCID2, ARAP1, RPL17, HM13, PNPLA1, TCP1, ALOX5, CCAR1, USPL1, NCAPD3, CARD6, TKT, PRAM1, RFC4, NAP1L4, CPAP, ABCB1, GLB1, PEAK3, RRM1, KPNA5, ENPP5

Column: 2431090.f5.xlsx-Sheet1-Supplementary_table_2_Common_DEGs_in_three_smoking_associated_GEO_datasets
Genes (23): PRR5, PYHIN1, CLIC3, SH2D2A, NMUR1, SLAMF7, PTGDR, ERBB2, FUCA1, ACTR2, SASH1, YPEL1, ATP10B, TBX21, SPN, PRSS23, FASLG, LRRN3, NEXN, PTGDS, BCL2, FGFBP2, LAMP2

Column: 2431090.f6.xlsx-Meta_analysis_results-geneID
Genes (1623): EBP, PGS1, TMEM120B, WDR75, STX11, BRMS1L, ACP1, TDP1, MED13L, ABCC4, CRLS1, PPP1R3D, FLCN, OMA1, SMCR8, LRRC4, SNN, UNC93B1, IL6R, TIGD3, AGPAT2, OSCAR, TMEM11, DBNL, CSNK2A2, LATS2, BRIP1, PTCD2, ATRAID, USP14, PLCXD2, CACNA2D2, CYCS, SMARCD3, PXK, STK40, DTX2, CLEC9A, VPS9D1, DOCK4, CUEDC1, MANSC1, TMBIM1, ACTA1, HBEGF, CXCL2, BIN3, NARS2, HSPH1, PSAP, DOK3, S100A9, DLG3, PCBP2, UNC119, ZNF30, DPEP3, SLC20A1, TIMM23, POFUT4, SLC36A1, FES, SAMD3, KCNA3, RPLP1, HP, VASP, CMTM3, PATL1, RNASEH2A, SBDS, ARHGAP11A, RPS11, PAK1, AFG3L2, DDX55, KLRC1, DNA2, SLAMF6, DSTN, ACYP1, TUBA1A, DCK, SNX1, JARID2, RNASEH1, RPA1, ERVK3-1, SLC25A17, FCN2, TAS2R3, HSPE1, RNASEH2B, GLB1, PCCA, TUBGCP4, PADI4, SBNO2, PHF23, GNL3, WDR55, APPL1, SULF2, USP13, THOC1, GEMIN8, TALDO1, PYGL, PARPBP, IL17C, NCAPD3, ZFP62, CMIP, PLXNA2, C1RL, HOOK1, PLP2, IL7, SOCS3, TNRC18, H1-2, CENPH, ABCD2, PTAFR, FAM3C, JDP2, PTGDR, CXCL16, VAV1, CREG1, GAPDH, ADAM19, GLT1D1, CHRNA10, IER2, MLLT3, TMT1B, TLN1, RAB36, STAT3, ACTN2, IPO5, GMPR2, ICAM1, SEL1L3, SLC4A4, RPS6KA1, WDPCP, INPP5A, RCOR1, MICU3, CCL22, CLIC5, FUBP1, ICA1L, ARHGAP10, FAHD2A, BTF3, BTN3A3, UBALD2, SLC25A52, PALS1, TARBP1, PGRMC2, IL5RA, ANAPC1, TMEM91, CTSZ, TIMM8A, RPSA2, TTLL5, RPS16, DCAF16, ZNF32, KDM4B, WDR76, MGAT1, LPAR2, GYPA, ZDHHC21, USP40, NKAPL, CDA, SIDT1, LAMP1, ARAP1, CPAP, PHLPP2, RASSF2, SPATS2, ORMDL3, UBE2D3, N4BP2L1, PDCL3, PHAF1, H4C5, F2RL1, PINK1, EAF1, MALSU1, PRPF3, BNIP3, CSF2RA, HOPX, CUL1, P2RX1, SYNRG, EYS, METRN, CHP1, TMEM127, PDCD2L, SLC12A9, SNAP29, UBE2N, HEBP2, ELMO1, SMYD2, MRPS18C, ALG13, TFE3, NLRC4, TBCK, ZFP30, ZNF84, QTGAL, CHST15, MCPH1, ADM, PPIA, GPR108, TOM1L1, XPNPEP3, ARF1, TLR1, LBH, CDC16, FKBP3, TMTC4, SMIM3, TBCCD1, USPL1, ACSM3, HDAC1, HLX, DDHD1, TMEM185B, IKZF3, NUCLEOLIN, DPRX, SRGAP2, CDKAL1, G0S2, OS9, CD3G, NCF2, ZNF195, CD2, RTN2, MBOAT7, PGK1, ZNF583, MCCC1, NFYC, NECAB2, EPB41L4A, SLC7A7, MGAM, RBPJ, NIPAL3, TADA2A, MTMR1, SERPINB10, MPZL1, ZNF540, BCKDHB, TADA1, NLRP6, CYBA, S100A12, KCNE1, FRG1, AKAP7, ADAM28, ITGAX, DROSHA, SMARCE1, PDLIM7, USP22, SPP2, TNFSF8, PRKCQ, TMEM97, CRISPLD2, RNF8, LRR1, SH2B2, EIF3H, TNFAIP6, RCN2, ABHD2, HLCS, NME7, GALNT2, FLII, PPM1H, PHF21A, B9D2, TTL, METTL5, SH3BP2, PPM1F, LIPT1, UGDH, SCGB2A1, SLC32A1, TYROBP, BBS5, PEAK3, ADAP1, GMPS, ZNF596, LRBA, SRSF6, MAP1S, MYADM, CCNJL, TET2, OSBPL11, DNAJB5, VSIR, CKAP4, DCTD, TUT4, PTPRE, ECI2, TMEM184B, METTL22, C3AR1, SLC46A2, SLC43A2, ARF4, NUDC, FZD3, CARF, RPL37A, DRC9, ARHGEF40, KNTC1, RNF111, CCDC127, BET1, TMEM86A, SSRP1, LMTK1, TIMM21, PLEKHA8, PXN, DNAJC5, BEST1, AP1M1, LILRA5, LYN, CBX5, ORAI3, HSPA6, PRC1, ALG8, TPCN2, NLGN3, TSTD2, TNFRSF1B, RECQL5, GNAL, ENO2, KARS1, FHIP1B, BOD1, FAM53C, ALDH18A1, USF1, SLC39A1, IKBKG, NPPC, MGA, TSLIG3A, CBY1, SLC35F6, SLC38A9, KLHL18, RGL1, TSHZ1, ZDHHC23, EIF4EBP2, RBM28, RNF24, GASK1B, SP140L, MITD1, PRIM1, TASP1, MTMR14, ZNF823, NVL, ZNF592, LMAN2, IFNG, NOL8, TLR3, ZNF367, DCUN1D4, ZNF248, ANKRD46, METRNL, POR, RHEBL1, LPCAT3, FPR1, ASPRV1, MCM7, RBBP7, PSMC5, IFT46, DAZAP2, COA8, IP6K2, NGDN, MOSPD2, EPAS1, WDFY3, MX2, DDX5, LAPTM5, FSD1L, TLR6, LAMTOR4, ZNF181, SULT1A2, TTC9C, SLC35G1, IGSF6, CD2AP, TNFRSF1A, NDOR1, NDST1, ENTR1, TTLL4, TNFRSF12A, METTL15, TRAF5, NUP205, DRC2, MPHOSPH10, CCNB1IP1, BMPR1A, NDUFAF6, SIPA1L1, DUT, UGT8, RTN4IP1, LIN7B, FAN1, UROS, CPNE2, WWC3, SUN1, RPS21, GINS4, SECTM1, CDYL, TLR9, CDKL1, CMSS1, MTHFD1, SLC44A2, POLA2, ANKIB1, FXYD4, AURKA, PPP4C, DENND5B, MXD3, TKT, DAPK1, PEX7, LANCL1, RBMX2, ZNF516, MYO9A, GOT1, GRIK4, LEAP2, KIF18A, NAP1L2, CACYBP, AGK, ZMYND11, ODC1, METTL17, TIAL1, OPTN, ZNF831, TERF2, LILRA2, PRKCD, TMEM169, COLGALT2, PARP2, DDX18, LY96, UBE2A, ZMYM4, NBAS, FAM20A, STARD9, ZSCAN12, CTDSP1, TSHZ3, PTGES3, SPAG16, GNLY, IMPA2, CACNA1E, FIRRM, MAB21L3, GDPD1, CTSD, DNAJB12, TBC1D30, MEX3C, BBS2, ABTB1, TOGARAM1, KRIT1, HEG1, BRIX1, SORT1, OGFR, MSX1, ABCB1, FLI1, SUGT1, GTF3C6, SERPINA1, FAM131A, NOVA2, HPS4, ST3GAL2, PCGF5, CROT, MCUR1, KRTAP9-1, ANAPC5, KIF16B, SLC9A1, CYP27A1, VIM, CXCL3, FRMPD3, GAS7, MVP, UTF1, ELL, SEPHS1, NDUFAF4, ACTB, HM13, DDX31, RTTN, PNISR, PLEKHM1, TRIM11, GLMN, TRIM25, XRCC6, PLEKHA1, SFXN5, CLTCL1, MSRB2, CCDC69, FARP2, RCN1, TRMU, PLOD1, TP53I11, HEY1, FAM151B, HMGN3, DNTTIP1, KIF21A, DMAC2L, REPS1, NEO1, ZNF461, SFMBT2, UPRT, FKBP1A, UBAC2, DRC8, FNBP4, NDUFB4, IER3, NADK, ST6GALNAC3, IQCB1, CSAD, LUC7L, DNAL1, SLC49A3, CLEC2D, PLAUR, GLIPR2, BTN3A2, C3orf62, GPR18, PTCH1, HSPA2, AGBL2, COPG1, TRIB1, CLEC5A, RIMKLB, ARHGAP1, DOCK9, PICK1, NAP1L1, FBXO5, HGD, TAF1B, B3GAT1, CARD6, GSDMB, M1AP, CFP, NEBL, TRPC1, TIRAP, GPR27, CEBPA, PTPN13, LAX1, GMIP, ABR, DENND11, RAB20, TBXAS1, HIP1, SDHD, RPLP0, EPS15L1, MPEG1, KIAA0513, DOCK2, BTG2, DUSP3, SIMC1, CDK5RAP2, LILRB2, ANKRD36B, PDIK1L, DYNLT2B, HDAC4, MAPDA, CDKL5, IFT172, ATP1B1, TAB3, HINT1, STIM1, CTDP1, SIRT7, KRTAP4-1, ANKRD36, GAPT, GMNN, SLAMF7, MAPKAPK3, NPL, METTL2A, NFKBIZ, MAP4K5, DRAM1, PLK3, WLS, GTF3A, SH3BP5L, LHFPL2, RIC8B, UTP18, POLDIP3, MORC4, GLRX3, CENPL, CEACAM3, NDFIP2, ANKEF1, CEP95, EBAG9, HS1BP3, TTN, KHNYN, COX7C, CA13, FOXO3, PHC3, FN3KRP, RBBP4, RBM47, ACAA1, CABLES1, COG2, PTK2, FAABTP, TARDBP, MYO1F, FBXO25, CYP2U1, KREMEN1, ITGAD, OTUD4, CDIPT, HES5, LRG1, COTL1, DGKE, ACADM, ARL11, GALNT14, EXOSC2, TGFA, SMYD3, ETV3L, NMT2, LRSAM1, HMGN1, CATSPER1, CLDND2, SLC35A2, OR7A10, GNB2, SGCE, RXRA, ALOX5AP, OCIAD2, RSRC2, EML5, SULT1B1, FDXACB1, NAE1, ATP11A, TOX, MRGPRF, CREB5, JAKMIP2, SPRY3, MSANTD2, CD160, MMAA, BCAP29, ATP5F1C, DHX34, NBEAL2, TNFSF10, UBE2G2, MDN1, RAD51AP1, LTBR, TDRKH, UBXN2A, IMP3, EIF2S2, WDR19, FKBP14, FNDC9, NUFIP1, OGFRL1, ZNF419, PMS1, STEAP4, PRKRA, LARP4, GRB10, GNAQ, LAMTOR1, APBB1IP, TLR5, ITPRIP, STIL, RPL39L, PCTP, ATP6V1E1, DNAAF10, SOCS1, PRPSAP2, AKR1C3, EGLN1, THUMPD2, PPIL1, PAXIP1, PPP2R2B, CEP104, FKBP15, MRPS35, ZNF236, NAA60, ZNF329, ST8SIA6, PWP2, EXOC6B, AGAP1, URI1, SMAP2, BMS1, ACSL5, RUBCNL, PKM, RFC4, RELT, POLR1C, GSAP, CDC7, RRP12, ZFP28, GORAB, CIP2A, CMTM7, CAMKK2, SH3RF3, QRSL1, TRMT2B, GEMIN2, RPL41, CHST11, ERGIC1, FIGNL1, IFITM10, MOSMO, RNF19B, LAT2, USP45, FUT7, PIM3, MICU1, RPS15A, NSD1, NUMB, ASB12, ACTC1, SYT3, ZFP69, TNFSF9, SLC9A8, GNPNAT1, PTK2B, CD82, CASP6, LIN9, RASSF3, ADAMTS6, TADA2B, DNAJC24, RAD18, MKNK1, FAF1, MAPK3, IL17RA, ANKRD34B, NEU1, ASNS, FAM168A, CCDC141, LILRB3, GNA15, PREPL, MIPEP, STRAP, TMEM38A, RPS20, CD300LF, NUSAP1, ALDH3A2, ACTG1, SULT1A1, EZH2, CCT2, ANPEP, APOBEC3G, SNAPC3, DISP1, BTRC, RAB31, TOM1, PER3, SLC16A3, AKT3, TMEM50B, CENPN, NOM1, MEAF6, SEC22A, LPIN1, TDRD3, P2RY10, ZNF608, GZMA, ACTL6A, APLF, BLM, TMEM223, CCDC14, TFB1M, DNASE1L1, ITPK1, TNFRSF8, STK39, FRMD8, EIF3E, TRAFD1, BCL6, ZNF787, CYBC1, EPN1, MCM3, IMMP1L, MLX, STAT5A, MRPL13, ANAPC10, KATNIP, TPRKB, CDC42EP3, OSM, STK10, CEACAM4, GMEB2, AOC2, DEF8, RNF40, LMO7, DYSF, TMEM156, STYK1, TMEM106C, S100A11, THEMIS2, LYAR, PRRG4, UBE2R2, ZBTB25, ENTPD5, HCK, ZBTB10, DGKG, GIMAP7, MAPK9, TEX30, SELL, RAB3D, MAU2, CAMKK1, GPATCH1, TOLLIP, LSM3, MSH2, TNFSF13B, APOBR, PLIN3, SERPINB8, TET1, NSMCE4A, PILRA, TMEM67, GRN, LRCH1, TMA16, GSPT1, PTTG1IP, MBNL3, POP5, RBM6, ADAM8, ARRB2, ORM1, ALOX5, AGFG1, INPP5F, TCN2, FCGRT, TUBE1, CSRNP1, DOCK8, NOPCHAP1, PGLS, CSTA, BICD2, DMTF1, SIRPB2, LILRA1, DAGLB, ADAM22, CCDC15, ELOVL6, SPI1, PITRM1, LILRB1, PNPLA1, SLC25A11, DACH1, SLC39A10, BBS9, RAB10, IFT54, ANP32E, ADAT2, FOSL2, KLF7, SNX25, SELENOW, DKC1, ABI2, HSP90AB1, NACA, ITGAM, MRPS9, PCID2, FRAT2, MAP2K5, GLT8D1, TRIM21, C6orf163, ITM2A, IPMK, ZWILCH, DNAJB4, RHBDD1, CERS2, GM2A, TGM3, SEMA4A, EVI2A, TOP6BL, DUSP18, TNIK, NFATC3, CHSY1, CR1L, APOO, CCT6A, ATP6V0A1, RPGRIP1L, PSTPIP1, KCNQ5, NACA2, JMJD6, CD93, SSB, DPH5, ZNF706, CLCC1, BORA, IRF2, PNN, CHMP1A, KCNH7, CPLANE1, RCL1, RLIG1, SCRT1, TNRC6A, WWP1, ASF1A, TBL1X, SLC11A1, MARVELD1, TYW1B, NUCB2, MYD88, MLH3, ZNF354B, NFAM1, ING5, RPS17, AMDHD2, KLHL21, ARSB, NAGK, CYP1B1, SERBP1, PAIP1, MNDA, CNPY2, WDR54, TAS1R2, TEX10, INTS14, AHSA1, TYMP, DUSP14, HERPUD1, TBC1D2, GPM6B, ARSK, NAP1L4, GNAI2, UPF3A, STRBP, MXD1, MTRES1, RNF41, CSF2RB, TFDP2, PHKA2, AMIGO2, FCGR2A, MRPL9, MBP, CLEC12A, L3MBTL3, BCKDHA, GPR183, PISD, SYTL2, OPLAH, GCFC2, GADD45B, ALPL, TTK, LRWD1, MRPL42, COIL, TOP3A, PARP15, CHCHD3, METAP2, RHOBTB3, PITPNA, RORA, SP1, LILRA3, CD200R1, CTBP2, RANBP9, GCLC, OSGEP, RBM17, SLC45A4, TMEM117, PJA1, HNRNPDL, GLUL, ENPP5, CDC42EP2, ATP6V0D1, DNAJC1, MMP25, INKA2, SLC15A3, NCALD, TRNAU1AP, TUBGCP5, FUT8, ZBTB5, KLKB1, MCM8, SMC2, RPL35A, CD151, TSEN2, RHOA, DSC2, CCSER2, LRRK1, SLC19A1, ARHGAP26, DONSON, IMPDH1, COQ6, TGOLN2, KLK7, MKS1, SKIC8, GPR174, CORO2A, HGS, KIF5C, NSFL1C, POLE2, SRGAP1, MTO1, GK3, HYLS1, WWP2, CNPY3, CRIM1, SLC25A33, NUP62CL, PRXL2A, ARHGAP42, CAP1, RNF14, KCNQ1, MRPL32, OR52N5, PYGM, SIPA1L2, MTIF2, ACAT2, KIAA1328, SLC25A44, ZNF510, L3HYPDH, IRS2, SQOR, RHOH, NSD2, SCO1, ZC3H14, PRL, SAV1, TATDN1, SHISA5, RAB8A, CLN6, GSN, CCDC88C, IKZF2, USP12, TBC1D19, SPRYD7, PDCD2, GAR1, ARHGAP27, CPSF3, SCOC, RPL14, SDCBP, PYHIN1, PFDN4, EFCAB13, PIANP, GFOD2, NFKBIA, SLAMF1, SLC6A12, PPM1M, UNKL, EHBP1, ABCC6, DNAJC2, TSEN34, AMPD2, TFB2M, RIPOR2, ZNF25, TBL1Y, LINGO3, EXT1, CENPO, SRPRB, C5orf63, METTL8, MYEF2, EIF2B5, MINPP1, ACTN1, TCEAL8, DOK1, RGS10, PTGES, RAD17, PIGP, EDEM2, MRPL14, RNF135, CBL, HK3, FCRL6, EIF3M, POLR1E, PHC2, TARS2, CEP89, TFEB, NR3C2, VRK1, POLA1, PRSS23, TMEM52, NOP14, GABRD, KCNJ15, FASTKD2, CEBPB, MS4A4A, CEBPD, QSOX1, PDGFRL, DDX52, SFXN2, TRPM2, ZBTB24, ZNF512, PRAM1, PTPN6, IMPDH2, GBA1, APP, ECE1, SNX18, PABIR2, VSIG4, C5AR1, GAB2, ATP13A4, TMEM14A, UST, PLSCR1, ZNF623, RFTN1, HAUS1, PGD, MACROH2A1, CSE1L, UBXN8, HAL, OR52K2, NSUN7, E2F5, BHLHA15, MRPL35, TTC19, NIF3L1, BFSP1, EXOSC10, SIRPA, LY6G6D, FLVCR2, IARS1, RPS3, LACTB2, TMEM64, LSS, UBA5, TPD52L2, AZI2, KIAA2013, TLR4, PLEKHA5, SETBP1, CEP128, KLF12, MGRN1, PHF10, TYK2, TREM1, NEK6, FAM114A2, IL23A, ALDOA, PREX1, MAN2A2, RCSD1, SP4, ST6GALNAC2, NDC1, TMEM119, PSMG2, SIRPD, TACC3, TLE4, OFD1, CPSF7, ULK1, VPS18, GPR25, STX10, ANKS1A, NUP42, GRB2, SERGEF, ANXA11, PADI2, PCGF6, CD3D, ZNF568, KRT23, GALNT12, CAPG, RPS14, DBF4, DENND3, HNRNPD, NOD1, WEE1, NFX1, SNRPA1, PLBD1, USP54, PCNT, REXO2, USB1, KLHDC4, S1PR4, CYP51A1, TRA2B, RNF130, LYSMD4, LRRC37B, MINDY1, MLLT10, SEC11C, GARIN1A, ARL4A, TTC39C, LYRM7, CLYBL, MTF1, VCAN, PLEKHO2, PPP1R3B, ZNF345, METTL2B, PFKFB4, MAP4K3, ZNF365, SLC16A5, SH3YL1, FAM114A1, CD244, BAZ1B, CRYZ, LAS1L, NUDCD2, GBP4, ZNF660, AP5B1, UBE2J2, LRFN1, ZNF607, CLIC1, LAMA2, STAMBPL1, OPRL1, GSC2, CFAP68, CRY1, SLC67A1, PHLDB2, LDLRAD3, ATAD5, HNRNPA1, SCRT2, NIT1, ITGB2, TDRD9, AIRIM, RGL4, ERMP1, IFNGR2, NOL7, SMIM45, STXBP2, LUC7L3, MSI2, LNX2, CRYZL1, OVGP1, APIP, GPR84, RAB11FIP1, KLHDC1, CSPP1, SPDL1, GFRA4, RASGRP1, F5, FOS, DYNC2I1, ELP2, NOTCH2, OSBPL3, MAP7D3, FEZ1, URB1, ARL13B, SDC2, CCDC91, ELP1, CAPRIN2, FCN1, ATG4C, PIGL, NLRP12, CR1, LARP1B, IRAG1, MAP1LC3A, KCNJ2, EMILIN2, CYP4F2, OSGEPL1, ECHDC3, ATP6AP1, SNX11, MEF2A, LPCAT2, BEX4, ZNF280B, CCT4, NUP88, CYSTM1, UXS1, IQCN, LRRC25, AMPH, HERC2, LYVE1, TMUB2, MAFG, PPP3CC, FASTKD3, SF3B3, ABCA1, MSRB1, ACSL1, CXCL1, LILRB5, SYK, KCTD6, CUX1, GRIPAP1, G6PD, LIMK2, CABLES2, PRR5L, RPL22, DHRS13, ALPK1, ZNF528, RPL31, ZFP36, CYSLTR2, BCKDK, EXPH5, FRAT1, DGCR2, FANCC, ALMS1, LRRCC1, STMN1, CEP57L1, LMCD1, ZNF319, HADH, HAUS8, USP44, TMEM120A, ZNF343, ZFP1, PFKFB3, SCAP, ATP6V0B, MTRFR, LRRC1, SLC2A9, KL, JUNB, FPR2, CTSA, MEFV, IL1RN, RGCC, AQP9, TRMT10B, CEP85, ABHD16A, FARSB, NSG1, TCERG1, CCNC, BCL11A, DGAT2, ZNF302, SELENOK, VDR, ZNF687, KLHL3, MRPS16, NAP1L5, RPAIN, NME6, RASGRP4, ALDH3B1, COLGALT1, RPA3, DOCK10, TTC21B, SIGLEC9, BASP1, TSPAN16, PPT1, ASGR1, SRSF7, ATXN10, LIN7A, ARHGEF11, RHOG, CSF3R, ATP6V0A2, MMP14, C5orf24, PTGS2, ST3GAL6, SLC66A2, ZFP90, LEO1, CCNL2, PALB2, FERMT3, PGLYRP1, THBD, ATF6, CYTH4
